Paper: PMC6524796
Source: Rummagene, which extracts columns of genes from supplementary tables. Genes are given as human symbols even where the study used another organism, and not in the table's order.

Column: pgen.1007947.s002.docx-0-Gene
Caption: cDNA synthesis and qPCR were performed as described [30,70,79] using the corresponding primers (see **S2 Table**)  Primers used in qPCR experiments.(DOCX)  Click here for additional data file
Genes (9): MT-ND3, NDUFS8, NDUFAB1, NDUFAF4, HPRT1, NDUFA13, HSPA9, ATF5, HSPD1
